Source: Rummagene, which extracts columns of genes from supplementary tables. Genes are given as human symbols even where the study used another organism, and not in the table's order.

Genes (98): ADM2, ALG3, ATAD3A, ATF4, ATG9B, BOP1, C11orf24, C8orf82, CDKN2A, CELA2A, CHRAC1, CKMT1A, CKMT1B, CLPSL1, CTAGE15, CTAGE4, CTAGE8, CTAGE9, CTRC, DBNDD1, DDX27, DNAJC12, DUS1L, EIF5B, ERICH5, FAM53A, FBXL6, GATD3, GJB2, GJB6, GSTA1, GYG2, HGD, HID1, HIGD2B, HOXC8, HSPB1, IDH2, IL40, INO80B, IPO4, KPNA7, LRRC45, MAF1, NAPRT, NOP2, NR2F6, OVGP1, OXT, P2RX5, PDE9A, PDHA1, PHGDH, PIK3R2, PPM1H, PPP1R14D, PPP1R16A, PRR5, PRSS8, PTK6, PUS1, RAB40B, RAC1, RCCD1, RPP38, RRP1, RUMY4, SACK1H, SAMD10, SEM1, SGK2, SHARPIN, SLC17A9, SLC25A10, SLC25A39, SLC35B1, SLC38A7, SLC39A4, SLC52A2, SLC7A2, SLC7A4, SLC7A5, SNORC, SNRPA, SNRPF, SOD3, SSBP3, TARM1, TCP10L, THPO, TROAP, TSACC, UBE2L3, YBX2, ZMYND19, ZNF703, ZNF726, ZSCAN1
Column: Table_1.XLSX-Sheet1-gene
Caption: to random survival forests and a full list of these genes were append to **Supplementary Table 1**  The top 100 METTL5-associated genes identified by Spathial algorithm  Click here for additional data file

Paper: PMC7933593
